Source: Rummagene, which extracts columns of genes from supplementary tables. Genes are given as human symbols even where the study used another organism, and not in the table's order.

Genes (416): THADA, FBXO32, ULK1, KMT2D, PTPRU, KRT36, SH3BP1, CILP2, MYO15A, TAF4, PADI1, TMEM205, BSN, NLGN2, CARMIL2, PRRC2B, RNF144A, HDAC9, MAX, NLRP1, PITRM1, CPNE7, MN1, INPPL1, POMT2, TMEM260, TGFBR2, RAD51, LRRC73, SNAI1, PIK3CA, SNAPC5, DGCR8, ARID1A, ANKRD26, ANKRD28, TLR6, H6PD, NPEPPS, CTU2, SREK1, SERPINA12, MGAT5, EGF, OR4X1, DNAJC10, PAPPA, DNAH14, SIGIRR, TNFRSF8, USP24, ADHFE1, ITGB4, PLD3, AGFG2, ABCC6, ZC3H18, NAA25, RNF39, RFC5, CASP4, CYSLTR2, ZNF418, ZNF365, POFUT2, PNPLA2, NUBP2, PRKCI, BAHD1, MVP, HPSE, TRIM15, ASPDH, URB1, CBL, DAPK3, DSC2, POPDC3, TMEM132D, BAZ1B, SLC9A2, PYGM, TSHZ3, IPO9, POLE, COL11A1, REXO1, YBX1, IGSF6, ADCY8, CCDC88C, MDN1, TTC6, ARPC1B, ZC3H7B, RFX1, THAP3, GRIN2A, ZC3H11A, PLD2, CLTC, NUP98, MUC4, KAZN, RBBP6, IFNA5, RPRD2, SOX18, PATJ, BRD10, C5, ZNF765, NEDD4L, TFIP11, GIGYF2, ALMS1, PRDM13, CHD3, H4C3, IRF6, ATF7IP, TDRD6, SNF8, CAD, MEIS2, SRPRB, ABCC12, ZNF600, PKHD1L1, KIDINS220, CACNB1, OR6C75, ATP6V1A, AKAP8L, ADNP, DISP3, GRM7, SPHKAP, SRPK1, EYA1, SLC2A9, DHX58, OBSCN, RAB24, TMEM139, ATXN7L3, APOL4, TRIM27, SLC18A1, ACTR8, CAPG, TSPAN15, MCOLN2, GCN1, SOCS5, STARD9, NOTCH2, STAMBP, POLM, FLNB, SLC26A6, LMLN, KDM4C, PDZD7, PCDHA1, SOX5, NAV3, RNF123, CPSF1, AGBL2, UBE2S, LILRB1, USH1C, PEG3, SIRPA, PHIP, SLC25A41, SKIC3, NEIL1, CCDC88A, SATB2, ZNF425, MSI1, KIF7, TDRD12, ANKRD17, DENND4C, INTS1, SIN3A, HEG1, RALGAPA1, SLC4A4, PLK4, CCDC34, DENND1A, ESS2, ACO1, ZMYM4, TPP1, PLEKHM2, ATG2A, GAL3ST4, MED13L, ZBTB11, ZNF256, TM9SF3, H2AC15, TNKS, EMILIN2, ATXN1, ATP4A, ETV3, SPATA31D1, BDP1, OTOA, PSMC3, ACADL, REEP3, MYO1E, SOX11, FZD8, DMRT1, HHLA1, IKZF1, CERS6, MAF, ZNF608, TLR5, ZNF503, RPS6, MYH3, KAT6B, MBD3, MED12, TKFC, EFTUD2, TACC2, SMAD4, PLA2G3, SIRPG, CSNK2B, PER1, NHERF2, SYNE1, OR5T1, TRIM47, CTSZ, VRK2, TACR1, R3HCC1L, DYNC1I2, TGFBR1, HIVEP1, PC, SMC5, LONP1, DBN1, NUTM1, MYCBPAP, FANCD2, HCN4, BIRC6, HIF3A, CORIN, MAEL, WDR90, CDH11, CAMTA1, GRHL3, ACTB, GAD2, SOS1, SMC6, PTPRB, SNIP1, HOMER2, LRRC49, CACNA1G, BRPF1, CAMSAP2, LRRIQ1, SUPT16H, ZC2HC1B, SLC7A14, NLRP10, RNF213, DNAAF5, SYTL2, ECM2, PLEC, DNAH11, BLM, CELSR1, CEP126, CCDC106, SWAP70, IMPG1, KIF21A, TTN, MYO9A, TNFRSF6B, PYCR2, CNGB1, LLGL2, TBC1D22B, INVS, CNOT12, SSH1, ZNF106, TRPM5, DYNC2LI1, UTF1, RESF1, RNF208, TAS2R41, STAG2, TFRC, RPL5, EPHB3, EXT2, FRY, KRTAP13-3, SEMA4F, THBS3, SNX32, RBMS1, BOP1, RPL12, WDR46, ABCA2, MCU, CRISPLD2, AURKA, C8B, DCAF4, TXNRD2, ZNF397, CUL7, ANKRD37, MAB21L2, HFE, RIPOR3, FMNL3, FBL, MCF2L, UBL3, SPG11, EHMT2, IRGC, TAPBP, E2F6, LARGE1, XTBD1, TUT7, PCDHA4, KNDC1, DYNC1H1, IGF2R, DDX27, TSPAN33, SLC5A8, LPP, COL4A2, ATP13A4, SPG7, FZD9, SERPINA1, GALNT18, TPRG1, ACD, ERI1, PTPN7, TMPRSS11D, SLC22A2, SFTPA2, TET3, SNRPB, HIPK3, HSPA2, BCL9L, TRIM7, SBNO2, CACNA1D, PUF60, CDKN2AIP, PPP1R21, LRWD1, PRRC2C, FBXO43, ARHGDIG, TEK, SGTB, PANX1, TMEM37, WDFY3, ANKRD11, RAPGEF3, COL2A1, KIAA1143, GLUD2, ATOSB, PPP2R5D, FAM131A, GPR146, SCAMP2, ZNF638, SIKE1, USP9X, RANBP17, SETD6, TEX2, DYRK1A, UNC13A, POLR1F, ZNF469, CTNND1
Column: media-1.xlsx-ST7-Supplemental_Table_7_Denovolyzer_enrichment_results_by_gene_in_the_full_cohort_and_by_cleft_palate_subtype

Genes (417): UBB, PGM1, FLNA, DYNC2I2, DLX4, FOXE1, CEP290, UQCC2, TBX1, EIF2S3, MED12, KIF7, FAM149B1, KLHL41, FANCL, SHH, IFT52, HS6ST1, SMC1A, TMCO1, ATR, SMAD3, EARS2, INPPL1, RPS23, CBFB, GATA6, B3GLCT, EMG1, HYLS1, PIGN, CHSY1, FBXO11, TGFBR2, SUMO1, DHCR7, NUDT6, EIF4A3, LMNA, AMMECR1, SRCAP, TUBB, CADPS, KANSL1, EVC2, SLC35D1, BMP4, FLRT3, TBX2, SOX9, TWIST2, FGFR2, BUB1B, ATRX, GPC6, KIF22, ANKRD11, NFASC, FLNB, ORC1, WNT4, SLC10A7, IL1RN, COL9A1, SMAD2, FBLN1, PTDSS1, TSR2, SMO, CENPF, NEK1, FGFR3, TAPT1, ROR2, KLF4, WDPCP, SPOP, GPC3, RPS26, POLR1D, ARHGAP31, GREM1, FRAS1, DHODH, DDX3X, EFTUD2, ABCA12, RPL11, PDGFC, SOX2, CDC45, EVC, PREPL, SMOC1, LMX1B, ECEL1, MED25, C2CD3, PIEZO2, IFT140, WDR19, CFAP57, SMPD4, PTCH1, IFT172, MEGF10, FGD1, EOGT, PPP3CA, PHIP, DNMT3B, SUFU, LHX8, ZIC3, IRF6, TMEM216, VAX1, KDM1A, INTU, STIL, GNAI3, DAB1, COLEC10, LRP8, TTC21B, MID1, RPL5, POMT1, DYNC2LI1, SIX3, BCOR, HDAC8, BMPER, PLCB4, SIX5, CLPTM1L, CDH19, DDX59, SNAP29, CNOT2, RPGRIP1L, COG1, ALX1, TRAPPC9, FTO, TGDS, FAM111A, PHYH, USP9X, B9D2, KATNIP, TGIF1, TFAP2B, ARHGAP29, MYH3, GJA1, NAA10, GRHL3, NECTIN2, SMS, FOXC2, SLC26A2, CHST14, SATB2, PTHLH, PIK3R2, PEX7, POLR1A, UGT1A9, FZD6, ATN1, KAT6A, TELO2, NEDD4L, TGFB3, AMER1, DIS3L2, IGF1R, MEIS2, DEAF1, GLI2, TXNRD2, PEX2, ZC4H2, SHROOM3, SIX1, TBX4, TGFB1, NECTIN1, NBN, YAP1, PLEKHA7, MAPRE2, B3GALT6, ACTC1, SMAD4, NSDHL, DONSON, TXNL4A, RSPO2, RIC1, ACTB, CHN2, SKI, CEP120, MBTPS2, TCTN3, MYMK, COL9A3, GDF6, MKS1, ARCN1, CHRNA1, CRYZ, ACSS2, STRA6, GATA3, XYLT1, STAMBP, CFDP1, ISM1, ERCC5, COL9A2, NUP107, RIPK4, FGF17, EDN1, G6PC3, ZEB2, EFNB1, DENND4B, DYNC2H1, CILK1, DLL4, TBX10, PPP1R21, INTS1, RARB, RYR1, HNRNPK, CKAP2L, RYK, DVL1, PAX3, STAC3, PIGO, RIMS3, RAI1, ADH7, CTCF, PRRX1, DLG1, KIFBP, AHDC1, SELENOI, RAPSN, PDGFRA, PORCN, METTL23, KDM6A, NEB, CASK, ZSWIM6, TRIM37, POMT2, PTPRS, NOTCH1, BPNT2, WDR11, ZMPSTE24, ACBD5, MAGEL2, MIB1, RBM8A, COLEC11, PAX9, TCTN2, CTNND1, CDH1, CDKN1C, SEMA3E, ESRP2, RBPJ, COL11A1, JAG2, WASHC5, RUNX2, ACACB, TFAP2A, GNB1, KIAA0586, SMG9, ZBTB24, MED13L, GMPPB, NBAS, DOCK6, DYNC2I1, FOXP2, UFD1, TRRAP, RPS19, SMCHD1, WDR35, TGFB2, MN1, AMELX, YWHAE, ACTG1, ASXL1, PIBF1, PLEKHA5, RBM10, NIPBL, CHRNG, SPECC1L, SMC3, SCARF2, TGFBR1, FGF9, NSMF, B4GALT7, RAD21, HYAL2, IFT88, OTX2, KMT2D, GRIP1, FZD2, PSAT1, SON, MUSK, TBX22, ALX3, NUP188, B3GAT3, POLR1C, SNTG1, CHD7, MASP1, EDNRA, CLPTM1, NXN, FREM2, SEC23A, CC2D2A, KAT6B, COG5, PGAP2, GLI3, COL11A2, BMP2, FAM20C, OFD1, DVL3, TBX15, RPS17, ESCO2, ARID5B, RPL26, PIGA, GMNN, ANOS1, MSX2, ALG9, CDON, WNT7A, NOTCH2, DHCR24, SF3B4, COL2A1, PIGL, PQBP1, SP8, PIGV, TP63, KRAS, CPLANE1, FGF10, MAP3K7, EPG5, STXBP1, RPS28, FGF8, IFT57, IGF2, PTPN11, CHRND, ZIC2, PGAP3, SALL4, FGFR1, TCOF1, PTCH2, PHF8, IFT80, STAG2, PRICKLE1, EBP, PAX7, MEOX1, WNT5A, DUSP22, IL1B, POLR1B, HAAO, CHRNA7, TWIST1, EYA1, HOXA2, SNRPB, TMEM67, KCNJ2, WNT3, SPRY4, MSX1, PHGDH
Column: media-1.xlsx-ST9-Supplemental_Table_9_List_of_OFC-associated_genes

Genes (418): PGM1, MAP3K7, WDR35, IFT88, PAX7, KANSL1, COG1, NUDT6, STIL, MSX1, POLR1A, POMT2, KDM6A, NBAS, RPS19, BMP4, AMER1, SCARF2, RPGRIP1L, DIS3L2, FOXC2, EVC2, PIGV, WASHC5, RIMS3, RSPO2, ACSS2, LHX8, STAMBP, RYK, DHCR7, SHH, FLNA, FGF10, KLHL41, DAB1, MAPRE2, COL11A1, ACTB, MEIS2, EIF4A3, KIAA0586, SOX9, TBX1, PQBP1, RBPJ, DLX4, PTPN11, COL9A3, MID1, PSAT1, CENPF, IGF1R, SHROOM3, PEX2, MASP1, KMT2D, ARID5B, EVC, PHYH, SUMO1, KRAS, BMP2, TGFB3, CHRNG, TGFBR1, SEPTIN9, SON, DHCR24, ALG9, AHDC1, B3GAT3, PDGFRA, RBM10, GPC3, FAM20C, STAC3, GJA1, PAX3, FOXE1, ATN1, MED12, MSX2, FANCL, WNT5A, FGD1, FLRT3, ARCN1, ROR2, TFAP2A, TBX15, FZD6, INPPL1, FZD2, RPL11, IFT172, PRRX1, MIB1, NSDHL, TXNRD2, SEC23A, GDF6, PRICKLE1, CTNND1, XYLT1, PIGL, KATNIP, TXNL4A, SMO, SOX2, SNRPB, RARB, NEB, IL1RN, UGT1A9, COL9A1, DYNC2LI1, PIGA, NIPBL, WNT7A, TGDS, SPECC1L, TWIST1, TFAP2B, NOTCH2, ATR, MBTPS2, TCOF1, CDKN1C, COLEC10, ERCC5, RPS17, PTCH2, PPP3CA, PEX7, FRAS1, SMAD2, TRRAP, PIGO, WDPCP, CC2D2A, CASK, EBP, INTU, ANKRD11, MYMK, GMNN, FTO, B4GALT7, EFNB1, DUSP22, GMPPB, ADH7, RPL26, ACTG1, PGAP2, CHSY1, MUSK, COLEC11, PLCB4, CILK1, USP9X, JAG2, DNMT3B, NECTIN2, WNT3, SMAD4, NOTCH1, PHGDH, HNRNPK, DDX3X, IFT52, EYA1, FGFR3, YWHAE, TGFB1, YAP1, KLF4, ECEL1, CHRNA7, SMAD3, SMPD4, PLEKHA5, STAG2, EDNRA, TRAPPC9, FGFR2, PTPRS, HOXA2, TCTN2, SIX1, KAT6A, AMELX, ALX1, CFAP57, SPOP, RAD21, TELO2, TGIF1, NXN, GPC6, FAM149B1, PHIP, TMEM216, CDH1, ALX3, ZC4H2, GNB1, SEMA3E, NEK1, PIGN, FLNB, SMS, NECTIN1, MN1, FGF8, B9D2, CBFB, ZEB2, B3GALT6, RUNX2, ARHGAP29, EMG1, SLC10A7, CFDP1, TCTN3, SELENOI, EPG5, DONSON, PHF8, SKI, ZIC2, PTCH1, EOGT, ATRX, RAPSN, FAM111A, TMEM67, FOXP2, RYR1, STXBP1, FBXO11, RPS26, GREM1, SRCAP, EARS2, CKAP2L, STRA6, CPLANE1, PLEKHA7, POMT1, ABCA12, EDN1, IFT57, SMG9, SMC1A, NEDD4L, HAAO, LRP8, C2CD3, KIF22, POLR1D, CLPTM1, CHRND, IGF2, SALL4, G6PC3, KIFBP, ZIC3, LMX1B, DHODH, NFASC, CEP290, ORC1, ASXL1, COL9A2, ZMPSTE24, IRF6, EIF2S3, WDR11, NAA10, MEOX1, ACBD5, METTL23, TGFBR2, GLI3, KIF7, TBX10, PAX9, DENND4B, SNAP29, INTS1, BPNT2, HYLS1, RBM8A, CDON, BUB1B, PIBF1, PORCN, DYNC2H1, RIPK4, ARHGAP31, PPP1R21, POLR1C, TBX2, UQCC2, ZSWIM6, SMC3, DOCK6, RPS23, ESRP2, RPS28, NUP188, SLC26A2, CNOT2, AMMECR1, ESCO2, FREM2, NUP107, KCNJ2, KAT6B, COL2A1, DVL1, MED13L, BCOR, CEP120, HS6ST1, UBB, GNAI3, WNT4, LMNA, PIK3R2, GRHL3, SPRY4, CHD7, RIC1, DEAF1, TWIST2, UFD1, TP63, TBX22, SUFU, VAX1, CLPTM1L, OFD1, NSMF, PREPL, CTCF, MEGF10, CRYZ, ACTC1, SMOC1, SIX5, DLL4, CDH19, KDM1A, TAPT1, ANOS1, FGFR1, TMCO1, FBLN1, GATA3, DLG1, CHRNA1, DYNC2I2, ZBTB24, CHN2, EFTUD2, HDAC8, SATB2, SIX3, PIEZO2, IFT140, CDC45, IL1B, RPL5, TUBB, NBN, MYH3, RAI1, TGFB2, OTX2, WDR19, HYAL2, GLI2, MAGEL2, SNTG1, PTHLH, GRIP1, CHST14, ISM1, PDGFC, SP8, DYNC2I1, TBX4, COG5, COL11A2, IFT80, SLC35D1, PTDSS1, GATA6, MKS1, CADPS, TTC21B, TSR2, DDX59, MED25, FGF9, TRIM37, SMCHD1, SF3B4, ACACB, FGF17, DVL3, POLR1B, BMPER, B3GLCT, PGAP3
Column: media-1.xlsx-ST9-Unnamed_1; media-1.xlsx-ST9-Unnamed_6; media-1.xlsx-ST9-Unnamed_10

Genes (964): LIMCH1, BGN, ERP29, GPM6B, HBA2, MEOX1, RSPO3, TPI1, PLD4, PAX3, PDIA3, REST, AMBP, CHPT1, GATA3, IER3, TPM2, FOXD3, LMO4, RARRES2, WSB1, FOXF1, MT1E, PPP1R14C, SPINT2, CCNL1, APBB1IP, MIMS2, GGH, RPS27A, ERG28, MORF4L1, HOXD1, FGF17, ELF3, SELENOW, LYPD6B, PKLR, RESF1, COL6A3, GLRX, STMN4, CDH3, FCER1G, NELL2, SYT1, CENPW, PPP1R3C, TUBB2B, SLC15A3, CTSC, IGFBP3, MYL4, MAGED2, TPD52L1, POMP, GATA4, CD36, CALHM6, CENPV, HES4, TSC22D1, HAND2, ADM, RPS3, TWIST1, PRRX2, FECH, JAM2, PDPN, FYB1, PDLIM1, CTSZ, RPL6, AHSP, RPL19, TMSB10, DCN, GYPC, TTN, TPPP3, ALAS2, GPC3, FGF8, ATP5F1B, PLN, RPS8, CLMP, KLC1, PPA1, VSIR, PEG10, HACD1, RAC2, H1-3, FREM2, CALM1, ENG, TMEM88, CLDN7, RPL3, UROS, MDH1, FOXD1, MYL12A, PAX6, EPCAM, C1QC, RPL18, WT1, NAP1L1, PFKP, RPL35A, CNN2, HES7, EEF1A2, ZFP36L2, RPL36, MARCKSL1, HSPB7, TSHZ2, VEGFA, RPS28, DSG2, HOXC6, SOST, RND2, CD40, COLEC12, SLC4A1, IRX2, RPL37A, SELENOP, LRRN1, OAF, S100A6, LY6E, BLVRB, CD300A, SDCCAG8, NFE2, TACSTD2, TBX6, ELAVL4, CELF2, CCDC85B, PLEKHB1, HOXA5, TMEM54, TNNT1, HSPA8, SH3BP5, RACK1, HSP90AA1, FAM162A, EFNA1, NME4, CD81, MAF, ATP6V0B, METRN, ID4, SUSD3, DOK4, SPP1, HAND1, SNTA1, VAMP5, SPI1, LST1, RRAD, GUK1, MPC2, WWTR1, CDH11, RPL37, BNIP3, AKAP19, BRI3, WDR54, TLCD4, HOXA9, ACTG1, RPS24, CXADR, ARL4C, PRDX6, NICOL1, SOX9, CLTA, RPL13A, OSBP2, CRABP2, PLXND1, ALAD, RHCE, TTYH1, CD63, GJA1, RPL29, NRIP1, PCBP4, PLAT, HBG2, GYPB, ENO2, CD164, ITGB2, RPS18, WFDC2, IER5L, RAMP2, FZD3, PLEKHA4, CNP, COX7B, NR2F2, COL1A2, TNNI1, ASS1, CCDC80, PDIA6, RPL30, EIF4G2, RPL9, PRMT1, PAX8, TSPAN6, DAB2, PGAM1, GIMAP4, EMP3, LIX1, HMGN2, RPS10, DSTN, RAB32, SERPINH1, PDGFRA, MFGE8, FBLN1, SMPX, ELAVL2, CHCHD10, MFAP2, TMEM98, GFRA1, NPM1, ATRX, CUEDC2, ARRB2, TAGLN2, DSC2, TOMM7, CAVIN1, STMN3, RPL27A, LUM, C12orf57, NES, CNMD, CD68, SH3BGR, RHOBTB3, CNBP, FXYD5, HOXA7, EZR, CD93, GOLGB1, PDLIM2, MICOS10, MT-CO3, MYBPC3, COL18A1, CTSE, ALDOA, MYL6, CIRBP, SORBS2, HOXB9, ITM2A, SPTA1, ARPC1A, POU3F2, BAZ1A, ECSCR, SYT11, RPS16, CNTFR, COL2A1, ENO3, KRT19, IER2, LGALS8, RPS15A, CDKN1C, RPS14, CCDC34, RPL5, WDR86, CAPZB, PAX1, IL40, TAGLN3, PITX2, PHYHIPL, MYL9, RCN2, DPYSL2, KDELR1, BST2, TMEM141, LAMB1, RPS19, ARL4A, CREG1, PRCP, MT2A, LMO2, F2, PTMA, CLDN4, HLA-C, FTL, FOXP1, LCP1, MAP2, MYH6, PITX1, CRABP1, URAD, COXFA4L2, NPM3, H1-10, SLC39A6, TNFAIP8, DIPK1B, TIMP1, CCNI, RHOB, HBE1, PYCARD, S100A16, EGR1, GAMT, NSG1, MYH10, ANP32B, LGI4, MT1H, FXYD1, GSTP1, RPL35, SIX1, CCND3, SLC8A1, SOX3, ZEB2, PKP2, HDDC2, RPS23, CDX1, SAT1, EPB42, HMGN1, RPL14, MEIS1, PIM3, ARPC5, SMC6, ARLN, IFITM2, HMBS, MRPS26, TAGLN, MLLT3, DLL3, TUBB1, ST6GALNAC1, RPSA, OSTF1, RTN3, MTURN, KRT8, SFRP2, HBG1, SLC25A39, HOXB7, COX5B, RBP1, MT-ND3, HNRNPA1, SPARC, ABCB10, PTPRF, EIF5A, ICAM2, ATP5MC3, CSRP3, CAP2, CTSD, GPRC5C, HBM, GATA1, PHACTR3, AIF1, CDX4, KLF1, DPYSL4, ABHD17A, FABP3, PPP1R18, RAB13, GNG11, ZIC1, GATA6, TMEM14C, ANXA3, PAWR, FOS, HBZ, COL3A1, C3orf52, PPDPF, SFRP1, LGALS3, ELAVL3, PGK1, HMGA1, FEZ1, CLDN11, PROCR, NME1, MTTP, ACTB, COX6C, CD14, GSN, MDFI, DST, MT-CYB, DMKN, COL6A2, RPL22, CTSS, ATP2B1, SIGMAR1, RBM24, GMDS, SNRPD2, FOXC1, FSTL1, UROD, SRGN, NHERF1, RAN, AHNAK, RHAG, C1QA, ACTA2, BEX1, SHC1, PNISR, CHCHD2, LDHB, SPINK1, MPZ, EFEMP1, SLC25A5, RPL23, TF, RGMA, MEIS2, S100A4, NEBL, RHOG, TCF21, DSP, GNAS, MEST, HSPG2, CMTM8, ACOT13, RPL7, IFITM3, SERPINF1, CLDN6, SH3BGRL3, RHOC, MT1G, HINT1, CLDN3, TUBB, FGFBP3, ISYNA1, COX8A, BMP4, DDIT4, RPL24, GAPDH, RPSA2, MXRA8, HES6, MYOM1, SLC25A4, CTSB, SDC2, CALM2, APRT, HNRNPA3, FIGN, UNC45B, REC8, KDR, GYPA, TM4SF18, GPR34, CDH6, DLX5, NPR3, P4HA1, INSC, NEXN, GMFG, GREB1, TSTD1, NID2, DUSP9, ESAM, CD276, RPS2, PPIA, FOXA2, RPL34, FOXA3, RPLP1, RASGRP3, RPL18A, CKB, LDB3, CR1L, AGR2, WNT5B, PAPSS1, CNPY2, CYP26A1, FABP5, SAMHD1, MSN, NTS, TESC, AP1M2, L1TD1, LAPTM5, DUSP6, CSRP1, FKBP1A, CARHSP1, ARID5B, MYT1, UBAC1, HHEX, DAAM1, FGB, TIE1, PKM, TFPI, RBMS1, SCG5, ANXA6, RNASET2, SOX2, EIF4A1, IFI16, TRIM55, RTN4, TGFBI, SELENBP1, PLS3, BSG, MYRF, ARHGAP29, SNAI1, SNCA, CDX2, CYBB, NTRK2, TYROBP, SOX10, CYBA, APLNR, MYEF2, APOE, MT1F, ZFP36L1, FAM107B, NRP1, RPL21, PTPRC, RPL41, HMGB1, SPINT1, OSR1, EEF1B2, RPS27, LRIG3, MXD4, EFHD2, CSF1R, IGF2, PGM1, NUDT4, TMOD1, LYL1, LITAF, JUND, SH3YL1, RGS10, UCHL1, TFAP2A, TNNI3, MEF2C, QPRT, RPS15, RPS9, TCEAL9, CD74, MLEC, GNAI2, LXN, PLAGL1, ATP2A2, FST, H3-3B, RAB34, GLIPR1, NPY, RPS5, RPL32, HOXC9, MIF, TTR, CAMK2N1, GFRA3, POSTN, PTPN6, EPB41L2, LAPTM4A, SNAI2, HPN, RPL27, PAICS, JUN, AP2S1, COL6A1, CCND2, GSTO1, MGST2, RPL23A, RPL13, ENO1, S100A13, JPT1, RGCC, EVA1B, ATF4, CLU, RPS27L, CORO1A, SCRG1, CALD1, HOXC8, YBX1, PDLIM4, MAL2, MOXD1, PLVAP, ATP5IF1, DPPA4, TNNT2, RAB25, POLR2L, MYDGF, CD47, SLC38A5, RPL12, SMAGP, ARPC2, ANKRD37, TCF4, MAFB, RBPMS, PRSS8, TNNC1, APLP1, ID1, SLC39A8, FBXO7, RPLP0, CA2, TAL1, RPL8, FN1, ICAM4, GPSM3, KLK6, PSMB5, DPYSL5, NPC2, IGFBP2, IL6ST, PCOLCE, RPRM, BAMBI, NR2F1, NKX2-5, SERPINA1, TBX3, TSPAN13, ARPC3, RPS29, HOXB8, RPS13, RGS5, MT-ND1, FOXA1, FLRT2, AKAP7, TGFB1, VCAN, EIF1B, AKAP12, FLT1, DPYSL3, CYB5A, TPM1, CDH2, RPL7A, CKLF, SNX3, GDI1, RPS20, ERBB3, RDX, PDLIM5, EGFL7, LDHA, ACTC1, HSF1, FABP7, CRYM, CKM, DCXR, PRRX1, HLX, NCF4, SCG3, PDK1, MYL3, GSTA2, SLC25A37, ZCCHC17, RPS4X, SLC30A10, RPL38, RPS12, GYPE, ENC1, ESRP1, TBXT, ATP1B3, CD53, BEX3, MYL12B, WLS, CXCR4, SLC29A1, RPL4, UQCRH, HEMGN, ID3, SOX17, SERF2, RFX4, UGP2, NHERF2, MAP1B, CDH5, MYL7, PAX9, KLHDC8A, HSPB2, ATP5PF, ACTN2, CNN1, EDNRB, TM7SF2, BASP1, SNRPE, CPOX, KCTD12, COL1A1, FBXO17, PERP, RPS6, HCST, HAPLN1, APOC1, SLC2A3, VTN, SRGAP3, COTL1, DNAJA1, TLE5, RPL39, HLA-A, SLC16A3, CALCRL, ZFAND5, IGFBP4, SOX11, CRYAB, TUBB6, CITED2, HSPB1, TFAP2B, UCP2, TMEM14B, RPL26, COL5A2, HK1, KEL, FRZB, MT-CO2, MT-ND4, BTG1, ACAA1, FBL, TSPAN18, FTH1, ARPC1B, IL11RA, IGFBP5, VAMP8, SFN, TECRL, PPIC, MEOX2, CPED1, PRDX2, GSTA1, DDR2, CD34, FILIP1, ANK1, SMIM1, FERMT3, BTF3, RPL10A, ALOX5AP, HOXA1, HLA-E, APOA1, CRMP1, STRA6, CXCL12, SMIM5, LIN28A, SOD1, SHISA2, PHACTR2, RPL11, LDB2, PLP1, MARCKS, FKBP8, PEG3, ITM2C, MGST3, PGAM2, ARHGDIB, OAZ1, IDH1, CEBPB, ITM2B, HMGA2, RPS7, COX7C, STRADB, PLOD2, THY1, SPTBN1, SOX7, BCAM, SLC2A1, ETV4, PRTG, RFESD, CLIC1, CTTNBP2, PLPP3, EIF5, RPL15, SHMT2, ARSL, PBX1, GPX1, PCBD1, FBN2, CA14, S100B, ITGB1, DDX5, HBA1, TMSB4X, EMCN, KIF21A, HBQ1, SINHCAF, IFRD1, RPS3A, PABPC1, NINJ1, RPS4Y1, PLEK, TUBA1A, BPGM, TPM4, PTPRZ1, S100A11, KIF5C, NOVA1, B2M, NT5DC4, AP1S2, GLRX5, MDK, TPT1, BCAR3, ID2, S100A10, AFP, DDOST, CST3, ELK3, TPM3, UTRN, LAPTM4B, APOA2, PCGF5, SERPINB6, COX6B1, MT1X, TUBB2A, PFN1, CDH1, TSPAN32, ANGPTL4, KRT18, FCGRT, CRIP2, LRRC17, SPRY1
Column: media-1.xlsx-ST13-Supplemental_Table_13_Marker_genes_for_human_embryos_at_PCW_3-5

Paper: PMC11908282 (part 2 of 2)
